Gene lists read by software from the paper's tables and supplementary files (Rummagene). Names were converted to human gene symbols, whatever the organism studied; row order is not kept.

Genes (653): CCL18, CRTC2, GPR137B, APOBEC3A, AHCYL1, B3GALT2, SKAP1, CREB1, ST8SIA4, MAGED1, IL17C, ALDH9A1, GPR65, CD302, UBD, BST2, ATP6V1A, ARHGAP25, IFT80, STAC, CLEC4C, DAPK2, XPO6, LST1, ANXA5, BST1, CHST15, VNN2, RAB1A, THBD, ACP5, OGT, NOS2, CLEC5A, FGF2, ANK1, RETREG1, FST, NCAM1, CHST12, RNASE3, ACADM, IL23A, CLEC9A, DACH1, PTGIR, CNPY4, FABP1, DBNL, FCRL5, CMA1, SIGLEC9, AMT, LILRA5, STEAP4, IARS1, RNASE2, GEMIN6, RGS1, PHRF1, CASP5, ARHGAP15, FTL, IGF1, ITGA4, PSAT1, ICAM3, GPR27, CLTB, CD47, GZMK, ACTG1, F12, PKD2L2, CD8A, CEACAM3, ATP5MG, FBXO30, PRC1, TLR8, PLA2G4A, CCL26, SELE, ABCB1, IGFBP5, IL26, TRAT1, CENPF, BCL6, CEACAM8, HDAC9, ATP5F1A, ADAM8, CSRP2, GRIN1, GPR25, SYNM, GPRC5C, CD59, ADAM28, C2CD4A, RPS24, HS2ST1, BASP1, ADAMTS12, HNMT, BRIP1, DAPK1, ILDR1, RBMS3, GASK1B, MBP, DAZAP2, ABAT, RAB27B, ELMOD3, GPR18, GAB3, TEX264, CD79B, CA2, CALD1, CDK5, GMPR, C5orf15, FPR1, IKZF1, PORCN, ADAMTS3, LCK, FOXP3, L1CAM, SERTAD2, NRP1, GNG7, MSRB1, OSBPL1A, CSF2, HAVCR1, SIT1, DUSP6, CTPS1, TREM1, S100A9, BLK, ANKRD22, FOSB, RRAGD, SIGLEC7, CDH3, RAB38, CSF1, CD48, AMPD2, RPS7, SLA, ALDH3A2, FFAR2, PDPN, KLHL7, TNFRSF6B, SIGLEC5, C1QB, STAB1, TREML1, EIF1, DPYD, IL17RC, NFATC2IP, SELL, KRT80, GIPR, CCL5, CXCR2, CSE1L, DAB2, FCGR3A, IGSF6, CTBS, P2RY14, MARCKSL1, CDH2, CCL1, KIR2DS5, IL12A, PARVG, CD53, PNPLA6, MGAM, ERBB3, NAA16, ABTB1, FOSL1, ASGR2, RALB, BTN3A2, FN1, CYRIA, CDK5R1, SLC35B3, CD6, RDX, BBS12, GREM2, CLEC1A, HTR2B, ABCA1, DUSP2, KANK2, RETNLB, AIM2, MINPP1, PLAU, ADA2, FGF18, FCGR2B, GATA2, RAE1, CSF2RA, CTSG, PTGS2, DGKH, TNFRSF1A, FRAT2, IL10RB, DLC1, KIR3DL1, CLEC4A, RPL37A, CAPG, MMD, CSF3R, CCL3L1, LRRC32, TRAF1, CCL20, LCORL, SIGLEC10, DRC2, HRH1, HUNK, MRC1, CD69, DDX55, INKA2, KIR2DL2, MMP25, EMP1, DCAF12, FADD, PSAP, ITGAL, TREML4, FCRLA, PDE6C, IL21R, HSPB6, CD7, TACSTD2, MMP12, AHSA1, NOTCH3, GFPT2, CCT6B, SLC18A2, HDGFL2, LAMP2, HSPA4, OFD1, MMP15, MARCO, ITGAM, CAPZA1, THUMPD2, NUF2, IL18BP, C5AR2, TOGARAM2, FUT5, LRRC42, SRA1, C1QC, CD14, CSNK2A2, EIF3M, AHCYL2, HELLS, C1orf162, LIPA, COL4A4, IRAG2, CD209, ENTPD5, AXL, RNF141, DOC2B, KLRF1, ZCCHC2, STAP1, BTNL8, EVI5, KLRG1, P2RY10, PDCD1LG2, KRT86, CD86, CAMTA1, CCL21, GPR183, PRDX1, CD83, LGMN, ZEB2, ASGR1, KRT23, EXOC6, GPSM3, CD2, CNPY3, RHOA, HK3, CDHR1, MAK, RUBCN, CCL13, KIR2DS1, HAL, CSF1R, C1orf54, CCR7, ALCAM, CFL1, PTGDR2, PDE4B, UBASH3A, GNLY, MDH1, CD96, PIK3IP1, C1GALT1C1, CD40, DYNLL1, CD52, LTC4S, IDH3A, LILRB5, TREM2, TNFSF14, KLHL21, S100A12, CD3G, HLA-E, HLA-DQA2, FCRL1, TMPRSS3, MFAP3L, ETS1, CD37, CBX6, BIRC3, CREB5, UPK3A, TIMM13, CR2, CD72, COL5A3, IGF2, GABARAP, ITGA9, TRAF3IP2, CPM, IL3RA, VCAM1, CD68, MICAL3, FUT4, CD300LB, KIRREL3, ADGRE1, ALOX15, CD3E, LAIR2, DUSP14, CYBB, CD109, HSPA6, SAMSN1, CYP27B1, CD151, FCRL2, EXO1, FCAR, FABP5, C2CD4B, TNFAIP2, CARD8, CD300LF, SNURF, SPCS3, CCR9, BCL11B, NPL, CD1D, IL5RA, GPT2, CDC25C, ACTR3, ATP6V1B2, PQBP1, LMNB1, GATM, ITGB4, GATA3, MNDA, CETN3, IRF1, AIF1, GSTA4, MC5R, LGALS1, TCL1A, CCR2, CD33, ITGA2B, CD3D, FES, ATP5F1B, ITK, HOXA1, WNT5B, RPS9, MICB, BTN2A2, B3GAT1, MYL6B, CD101, RTKN2, SAV1, CD84, ASB2, IL2RB, CREB3L4, GPX1, MS4A1, SEC14L1, ADRM1, CLIC3, CRYBB1, MICA, KIR2DL1, YBX2, RNF125, FASLG, IL17A, CCNA1, FPR2, TMED2, CTSS, CYTH1, CSTA, TMBIM6, IL17RA, CLEC10A, ITIH2, NKG7, FCGR1A, CXCR1, SLC25A37, FCGR2C, MOCOS, CXCL1, PHLDA1, DDX17, FRMD4A, HEY1, DLL4, KDM4C, TNFRSF17, IVNS1ABP, ST3GAL6, TBX21, CD200, DNAJC12, METRNL, PLEK, MS4A6A, IL17F, BCL2L1, CCL3L3, MAN1B1, HLA-DQA1, FZD2, ZAP70, ABCD1, ICAM2, KIR3DL2, CTSD, CD4, GZMA, CCNB1, HSD11B1, KLRC1, RYR1, RCSD1, DPP4, PNOC, GNAI1, RAET1E, EMP3, LRP1, FCN1, KIF11, CFHR3, NME8, DHFR, NUCB2, CRTAM, IL4R, CD19, SPP1, DYRK2, CNR2, FZR1, FERMT3, LAMC1, S100A4, MLST8, CD70, SMCO4, CLEC17A, CCL23, DAB1, LDB3, IL17RE, ALDH1A2, KIR2DS4, MS4A2, CYP27A1, IL32, CRTC3, TYRO3, FURIN, GLS2, CFP, AQP9, SELP, SLC7A7, DLEU7, INPP5F, MPL, VNN1, HLA-DOB, PDIA4, SPIB, CCDC88A, CNR1, COX7A2L, CDC7, TNFRSF10C, AKR7A3, F11R, CD36, KIR2DL3, EGR3, ENC1, CCL14, AKNA, FUCA1, CD38, SH2D6, CD27, HDC, NCR1, CD207, KNTC1, ESCO2, FCRL3, CD22, CDC5L, NRP2, SLAMF9, CXCR6, PDCD1, ARL1, UPP1, S100A8, DEPDC5, NCF1, TIGIT, GBP3, MPZL1, B3GALNT1, CEBPA, GZMH, RRP12, HIGD1A, HVCN1, PTRH2, TSLP, DAXX, PSMC4, GRB2, SDCBP, CDA, CSTB, CTSZ, ATIC, CLEC7A, BACH2, CLIC2, LAMP3, LONRF3, FSTL1, CD180, ADGRE3, TNIP2, AKT3, MAPK7, METTL21A, CPA3, P2RX5, HS3ST1, CXCR4, BIRC5, PTGES2, SIRPA, BCL2, ENG, PILRA, PTGER2, NCR2, RGS16, ISM2, SIGLEC8, NIBAN3, TAGAP, EIF4A1, PROK2, PRSS23, TXNIP, SH3KBP1, FCGR2A, NR4A3, SLC15A3, SP100, HIVEP2, KIR2DS2, PELO, SLC6A4, PDCD6, CCL4, COL23A1, CHRM3
Column: Table1.XLSX-S2-Unnamed_2
Caption: Click here for additional data file

Genes (21): DCP2, EIF4E2, NCBP2, NCBP1, NSUN2, EIF4E, EIF3D, GEMIN5, EIF4E3, CYFIP1, LARP1, NUDT10, AGO2, WDR4, LSM1, NUDT11, NUDT16, NUDT4, DCPS, METTL1, NUDT3
Column: Table1.XLSX-S3-Table-S3_Spearman_correlation_analysis_of_the_24_m7G_modification_regulators
Caption: Click here for additional data file

Genes (22): IFIT5, EIF4E3, LARP1, EIF4E, EIF3D, DCP2, CYFIP1, AGO2, WDR4, NUDT3, NUDT4, SNUPN, EIF4G3, NUDT11, NUDT16, DCPS, NCBP1, NCBP2, NSUN2, LSM1, EIF4E2, GEMIN5
Column: Table1.XLSX-S3-Unnamed_1
Caption: Click here for additional data file

Genes (2040): PSMC1, HERC1, PHYKPL, MIER1, MNAT1, IL16, HOMER1, ECE2, ZFR, RUVBL2, PGGT1B, CEP89, WDR76, IMMT, PRAME, ZGRF1, SCTR, RALBP1, SERINC5, CYP4B1, RPAP3, STK35, ITSN2, SF3B3, ITGA8, SNX24, PPWD1, BRAP, EIF2S1, WDR70, ZNF573, HAT1, CRY2, UBE2R2, ANKRD27, RBM18, SGMS1, UBE2C, TLE3, CLINT1, CD1A, ENAH, NAE1, HBS1L, CAST, RASA1, ASAP1, RINT1, TRAK2, PHF8, ASH2L, GRIN2D, NOL9, RPUSD4, SKIC3, ROBO2, CXCL16, TUG1, MED1, C10orf88, ERI1, DOCK4, REPS1, POP7, NDNF, CHRDL1, MNT, SMARCAL1, KDM2A, AGO2, SDAD1, NUP188, ACTN4, UBXN7, SPICE1, DENND5B, POLR3C, YTHDF1, CCDC15, MYBL2, VAMP3, RFTN1, STAM2, PPP2R5C, TUBD1, FOXJ3, LYAR, RUFY3, HDAC2, ARHGDIB, CAT, HBP1, PDPK1, SLC67A2, DHX29, FNDC3B, SLC27A1, BUD31, USP37, RAB10, ELN, DDIT3, ATAD3B, PIGR, STEEP1, GPR160, RTTN, ATP13A4, MSI2, INTS4, USP1, MYNN, RIMOC1, EDNRB, DLD, NOC3L, MOV10, MRPL30, SNED1, ZNF384, GAL, SON, RCHY1, PHAF1, UTP14A, ATRX, FARP2, ICE1, ITFG1, ZNF326, NUDCD1, COA7, MRPL54, LSM4, PPFIA1, UBAP2, ERLIN1, HSD17B11, KIF16B, YWHAZ, GTF2F2, PALMD, RAB7A, ABCA8, MAP4K4, SPTBN2, CDC20, UBTD2, MVP, HSPH1, LMO3, ZNF551, MAP3K1, BIRC5, LOX, PRDM10, EVI5, VDAC1, GPATCH1, KDM3B, CDAN1, ELOVL6, CSTF2, LZTFL1, HEATR3, SLC8A1, MBD5, TSLIG3B, SKI, MCM3, TLR10, CLASP1, TOP3B, POLR1A, GNAI3, EIF5B, PARP1, CHD2, LRPPRC, RAB6A, TIGD6, ARMC1, DSC2, FBXL20, MYC, CSNK1A1, PIAS1, PNMA2, HLA-DOA, HLA-DQB2, BRD10, POLA1, EIF2S2, ANKHD1, NCAPD3, GGTA1, PTPN11, FARSB, TSN, SESN1, ZNF2, HSP90AB1, NOLC1, SAMD12, ARL6IP1, UBTF, SLC25A40, PGM2L1, PLXNA1, CCDC66, BORA, EXOSC10, HMBS, ARL8B, FXR1, TMEM167B, PKD2, CIRBP, PFDN2, ARHGEF12, ENTPD3, RBM45, HNRNPUL2, OTUD6B, DHX9, RNF31, ZBTB10, SSRP1, RFFL, MBD1, UTRN, MGME1, PSPC1, SLC9A6, TRIM37, PRDM2, SERBP1, PPRC1, ZNF639, LNPEP, GNG4, SART3, PFN2, PIF1, CH25H, SPDL1, ASXL1, AHCYL2, ZW10, ACOXL, RPA1, MNS1, INTS8, FAM222B, MIA3, ZBED4, MTMR4, DLC1, OPA1, SMC6, HMGN1, INMT, LACTB, POLR1F, SETD1A, VIRMA, GFM1, EXOSC4, CDC50A, DHX38, CUL4A, PNKP, DDB1, TACO1, CX3CR1, RIOK2, NADK2, USP49, SRRD, TMEM100, HLA-DMA, DENND1B, NOP58, CCDC18, ADRM1, DDX19A, DPH6, ZC3HAV1L, ZNF430, PTCD3, UTP20, PANX1, ZNF654, ZFYVE16, RASGRF1, NDC1, SIX4, UBE2S, CPA3, AP2B1, NFIX, EIF3J, LHFPL2, SLAMF1, RAD21, AP2S1, FER, RPE, MYOF, CASD1, UBE4B, PGM5, ZNF302, GNL3L, SNRNP200, NKRF, UCHL5, SEH1L, MARK2, DAPK2, GANAB, EHMT1, MALL, ZKSCAN5, TEP1, UTP18, MIB1, OSTM1, CD207, B4GALT5, AVL9, SIAE, CSTF3, EPS15L1, TAF2, ELF1, LY86, DCTN4, CPQ, BRCA2, DCAF16, NMRK1, AASDHPPT, WDR12, NOC4L, HAUS6, RGMB, MYCBP2, RNMT, CABYR, MTPAP, SHE, PAWR, EIF4H, TEX10, FUBP1, ZNF813, TRERF1, TET1, ZNF8, FKBP10, FAM111B, ZNF740, CCDC170, ITM2B, JAM2, EMC9, IFIH1, FBXL17, ZNF146, PALB2, PIGX, CSRNP2, EXOSC3, RNF216, NRAS, AKIRIN2, GPALPP1, SAMD4B, KIN, MMP28, AURKB, NAA50, DRAP1, ZBTB39, CD59, POLR3F, YWHAG, XPO7, ARL5B, KPTN, TMEM161B, MAPRE1, PRDM6, LIN54, SMIM13, CENPC, MAOA, CEP72, LYST, VWA5A, SKA2, ZDHHC23, N4BP2L1, PARM1, TSC22D3, SLC10A7, ARMC8, SLC7A6OS, ZNF664, FBLN5, ZNF697, CEP76, FCER1A, ADH1B, KDM6A, ZNF567, MCM6, NCOA3, CYYR1, TMEM59, MAMSTR, NAA35, ABCC3, SUMO1, SFT2D2, CLEC10A, FYTTD1, HS2ST1, DDR2, PEX13, CISH, JKAMP, TBCCD1, WDR75, TGIF1, PPP4C, KLHL5, FAM168A, NBN, ZNF782, ABI3BP, METAP1, CIAO1, LYRM7, UBXN2A, HMGCS1, WDR43, NUP155, ITM2A, RALGAPB, AP3D1, MRPL21, GPD2, MTX2, PCMT1, BBS9, UPF3B, BLNK, CKAP5, RNF19A, OAS2, TDG, GCC1, PPP1CC, PAXIP1, KLHL25, FASTKD3, TRIM23, USP42, TLK2, NHLRC3, CREBZF, PPP2R3A, LAMP5, NUP43, MFAP4, NCBP1, PCDH7, MAK16, SMARCC1, PHF20, FLAD1, CIZ1, CPEB3, SMURF2, AKAP11, CASP8AP2, VPS13C, AFF4, PTBP1, NUFIP1, MPHOSPH10, FAN1, YAP1, DHFR, PRMT1, EXOC3, UBE2Z, PRR14L, MORC3, LEO1, TLK1, BTK, FAM20A, SLC22A3, UMPS, MAOB, ZNF367, CLIC2, SLC7A1, ATP7A, ZFP62, FANCC, POMK, U2SURP, UBE2M, YEATS2, LMAN1, EIF5A, FOLR2, GABPB1, C2orf69, CCR6, KLF12, PNRC2, RSRC1, SUPT16H, TET3, TCEANC2, CD69, SIKE1, ARHGAP44, ATXN2L, PEX11G, IPO9, CLIC5, BRD4, FMN1, RNF2, VTI1B, PSME4, ATXN1, SLC2A13, EHBP1, BANK1, IRF8, ASH1L, DHX57, RPS6KA5, SUN1, CPD, GRIA1, DPY19L4, PUS7L, CEP152, HNRNPA2B1, SMARCC2, MPHOSPH9, SEC22A, AHCTF1, PGM2, ZRANB3, PXK, CTSD, NICN1, NMT1, SELPLG, AP3B1, KIDINS220, USP10, SNRPG, RGS5, R3HDM1, CLASP2, JARID2, LARP1, MSH2, MORC2, BPNT2, METTL1, TCERG1, PCBP1, SLC30A5, USP38, HDAC4, POFUT1, ZNF490, TROAP, USP22, ZBED5, SH3D19, OCRL, CCT6A, ARHGAP42, PAFAH1B2, AHNAK, ZNF343, TBC1D5, PIGB, LMNB1, PRKAR1A, RPS6KC1, ZNF746, CCDC6, COPRS, MIF, FANCM, ASPA, PHGDH, TAF1A, NME1, EBP, CCDC43, EWSR1, TRMT5, CD33, PSMA7, ELAVL1, USP46, ZC3H18, SRP54, AKIRIN1, ZMYM1, DENR, UFSP2, ZNF16, CBLL1, ZNF256, YTHDC2, LRRC1, C1QTNF7, RAD50, POT1, NOP9, SFSWAP, UTP6, GNB1L, DONSON, ARFIP1, ALKBH2, ATR, HNRNPR, MCC, KDM3A, PRPF40A, ALG10, FNDC3A, INVS, YDJC, CSNK1G1, HMGCLL1, C1orf162, TMEM219, RPTOR, G2E3, MYB, ZNF431, DMXL1, GAB1, MFSD6, PTAR1, UBE3C, NFYA, CYP4X1, COIL, ARHGAP6, HNRNPAB, UBE2D1, IL33, MYG1, ERCC3, RAI2, CEP43, OLFM1, MYO6, PPAT, DERL1, DLG1, NEDD1, PPFIBP2, ATG13, CNOT11, ORC5, RNGTT, GNA12, ZNF765, TMEM38B, GOPC, PRKRA, DNAJC7, FBXO22, MAPK12, UBE2K, SIAH2, ATG101, MASTL, AFG2B, TMEM130, BTF3L4, RAPH1, SAP130, SMC4, STK38L, PPP6R3, HCFC1, ACSL5, XPO6, IPO8, FBXO34, PDCD6IP, RAVER1, RIOK1, FBXW11, CEP250, RECQL, HRAS, POLK, AP3M2, HLA-E, ABHD13, CCDC88A, ALOX5, CTTNBP2NL, SPRED2, PPM1A, SEC23A, OLA1, GCFC2, LAMC1, CDYL, EMC1, HELQ, HILPDA, IK, CENPW, TIMM44, LUC7L2, PHLPP1, BNIP2, FBXO30, DDX49, EIF4E, SPATA18, CEP128, MRTO4, PHF11, HK2, CCNK, FAF1, UBE3B, FAM91A1, TSHZ1, BMS1, SMNDC1, ATAD2, GAN, MAPK9, EMCN, PSMB4, TRIM4, GOLGA8N, MRPL51, RBBP7, PPP3R1, TMEM243, COPB2, DNTTIP2, USP53, TTLL4, TMEM41A, FKBP15, NEK9, GMFB, STK17A, JADE3, MTMR2, DLL3, PDHX, MRPL3, HDLBP, ANP32B, VAV2, POLD3, TOPBP1, GAR1, ZNF681, TESPA1, HAUS3, RFWD3, MRPL12, MAP3K5, DCK, PTGES3, SYBU, IKZF2, PKP4, QSER1, ZFYVE26, MTR, DLAT, CTBP2, ABCA3, LAP3, SCAI, DLG5, RILPL2, ALS2, HCFC2, YIF1B, ZBTB37, POLE3, SET, MDFI, PRDM4, PSMB5, MRPL2, CEP57L1, CCDC186, PRRC2A, PREP, ATG2B, HSPA9, RALGAPA2, RBM28, ANKRD26, TSPAN4, SETD7, NUDT1, PTGES2, ZWILCH, FANCL, TTC4, STIL, PTPN3, SAP30L, MAPKAP1, PTPRJ, RECK, RBBP8, CEP120, ZSCAN29, PHF6, SF3A3, CASP2, DEK, MGP, AIMP1, DDX21, PMS1, TCFL5, CD109, MMGT1, AGPAT5, POLR1B, ICMT, ZNF607, ZMAT1, ZFAND2A, SACS, SMAP1, GNB1, SMG8, COPA, PDCD4, YPEL5, ST3GAL5, EMG1, PRIM2, CDC45, SLC38A2, NUP205, DOCK9, MAPKAPK5, ETFDH, TARDBP, GEN1, CLIP1, XPO5, FBP1, TBC1D22B, SENP5, SUPT6H, PSMD12, ITPR2, A2M, MANBA, ATG16L1, MIS18BP1, BCL2L12, CPAMD8, ITCH, ECT2, AGGF1, RANBP17, GEMIN4, SETX, HLTF, ACLY, CAMSAP1, SLC52A2, KIF21A, PRDM16, CBX7, RAD1, KHDRBS1, CPOX, FRZB, C1orf216, TRIM14, SLC27A3, CWC22, NOTCH2, POLR2D, VPS13D, PPHLN1, ACTR6, PITPNB, NFKB1, SRPK2, RNF214, POM121C, C12orf56, JAK1, BANF1, ZNF7, NFAT5, ZNF555, FBXO45, POLR2B, SUPV3L1, CSPP1, USP12, GMPS, TMEM11, SLC25A39, EDC4, DIP2B, BAZ1B, CCDC171, MSH6, ATG12, GTF2H3, KMT2B, SASH3, WDR5, SELP, HGH1, SHMT2, DUSP12, SSR1, NCBP2, TXNIP, CEP135, PARD3, LSM14A, TSLIG3A, TRIO, EP400, SLC37A3, AGPS, CCL22, DDX10, ARF3, ZNF142, RASA2, GSK3B, RBPMS, PLD4, RNF138, AGK, TMTC3, HPGD, ARSD, FCGBP, CCR2, PKN2, ZNF544, LRRFIP1, CEBPA, HLA-DPA1, CMTR2, GRSF1, ZFAND3, MCFD2, ATAD5, SACK1B, DAG1, CA3, HPS3, EIF4EBP1, XPNPEP1, YME1L1, GPR180, MDC1, DROSHA, E2F3, RNF34, RMND5A, TFIP11, NF2, ANKFY1, RPRD1A, UBA6, CHIC1, TAOK3, PPID, TRRAP, PSMC6, PTPRG, RCOR2, TM9SF2, KCNK5, KIAA0232, DNAJC9, SMCO3, USP28, ITIH5, FHL5, WDHD1, C3, HLA-DQB1, SAFB, RIGI, DNAJC14, SNRPF, TMEM132A, CUL2, UBLCP1, NDUFA9, CCT8, SSB, MYL6B, ZNF540, XYLB, DENND4A, VPS13A, UBFD1, PUS1, TTBK2, SPARCL1, CCNJ, ELOVL5, THOC1, SLC46A2, XRCC5, SCO1, CXorf38, TMEM135, DDX24, SCN7A, ZMYND8, NCAPG2, ABCC5, BAZ2B, ZNF107, PAQR3, NFXL1, MAN1C1, PLLP, GART, GIMAP1, PAK2, KLRB1, PPP3CA, MBLAC2, SUSD2, ZNF829, TRA2B, GRHL2, PJA2, SHOC2, PAIP1, NAP1L4, ANP32E, DYNC2H1, HDIP1, TARBP2, CNKSR3, DDX5, TBK1, MYBL1, YWHAQ, POLR3GL, PARD6B, NUP153, PHF13, MCMBP, MRPL11, MAPK8, GIN1, HOPX, LZIC, LRRC58, IFT122, GPS1, NAPSA, RGS13, PIP5K1A, NOL10, HAUS2, NUP210, BCL2L11, MR1, TEAD1, ZNF26, SRSF1, SGPL1, PRPF4, CTSS, PHF14, BCL7A, DCN, KIF20B, SLC38A1, TPI1, GTF3C2, RANBP6, PXN, CDV3, DDX18, TGS1, FOXK1, MTERF1, PLAGL2, GAS2L3, FHIP2A, RAB14, EED, CREBBP, NOL11, RNF4, NMD3, AP1AR, RAD18, TAF1D, EVI2A, KHSRP, CGGBP1, CTNNB1, ABCF1, PCGF6, SNX6, FIP1L1, CELF1, TADA2A, NUP98, RBL1, MBNL1, XPO1, ZNF91, KDM2B, AATF, NDUFS1, MRPS22, SPIN4, KPNB1, GPBP1, HSF2, ATIC, GOSR1, FUS, RND3, RPS6KB2, PCGF3, UBE2G1, GTF3C1, SNRNP48, SMUG1, TMOD2, FOXO3, ZNF518B, PHF5A, ZNF891, TAF5, USP31, SFXN1, TRAPPC11, HSPA14, PLAC1, ATP2C1, SLC20A1, RNF141, ZMAT3, KLHL20, AIDA, MAML2, FAM20B, FIGNL1, RPS6KA3, IQCB1, AARS2, BRD2, MBD4, MTNAP1, ARFGEF2, FBXO3, TAF5L, ACVR1, STARD7, TMF1, APPL2, BMPR2, TRAPPC13, GDAP1, DHX15, B4GALT2, DNAJB14, SRD5A1, CD74, TMPO, CD2, PPP2R5E, BAG4, TRUB1, REV1, RFT1, ANKLE2, NDE1, OSGIN2, RCCD1, ESRP1, CCNE2, CYC1, NUDT19, CCNT2, IQGAP1, ZFP69B, RNF146, NONO, CHORDC1, PPFIBP1, SUZ12, SASS6, AQP1, MAGI3, PPFIA3, EIF4EBP2, TRMT1L, DNAAF2, PARG, CS, MYO10, SMDT1, NME5, PTGFRN, JMJD1C, PCYT1A, TMEM119, KDM4B, TMEM108, MRPL48, SELL, PGD, NUCLEOLIN, IDS, ART4, DNM1L, NME3, DCP2, ESCO1, RDX, PARP15, ZIC2, FAM161A, KPNA4, CSNK1G3, POP1, MSL1, RSBN1, COL6A5, LIG3, IL17RD, PRNP, ACSM5, P4HA1, SFPQ, BUD13, APC, RMI1, ARTN, PGM3, LRRC31, GTF3C3, SNRPB, MAMDC2, PRMT3, YIPF5, NAB1, SLFN5, TFDP2, RNF168, TMA16, KNTC1, DHX16, CHML, C5orf22, DCAF17, ASB1, PAICS, RNF114, EXOC5, NCOA4, TM9SF4, VKORC1L1, TMEM237, NCOA5, ZNFX1, ZSCAN20, C8orf34, ATP1A2, ACIN1, IFNAR1, CHD9, ATP13A3, MED12, IPMK, UCHL1, TMEM65, VBP1, BOLA3, AIRIM, RBM14, VCP, CHD7, UBA2, DENND4C, RPP30, DHX8, RANBP1, ACOX2, SCARB2, DDX1, HSPBP1, SENP2, TRIM56, RNASEH1, WDR53, NEU3, PWWP2A, ACSL1, BLTP1, USP36, FHL1, ARB2A, SLC25A32, UBR4, PANK1, NAA38, EVI2B, PSMD1, COA4, ALPL, NFS1, STT3A, HNRNPA1, RNF40, FMO5, URB2, FGD4, CD1E, ABCE1, PREPL, RLIG1, PACRGL, QKI, PLEKHA7, DCAF6, TMEM87B, HDHD2, PSMD2, KLHL2, ATF2, SAMD9L, KCMF1, COPS8, CSE1L, ENTPD7, DIAPH3, TEX2, EGLN1, TSR1, GFRA1, NT5DC3, USP14, SPRTN, B3GNT5, LDB2, IKZF5, TERF1, AGO4, CHD8, SRM, DDHD2, ZNF462, METTL8, MTBP, LIN9, SREK1, MAPK6, EXOC8, SFMBT1, EPDR1, CHD4, SNRK, KRAS, CCDC69, ITGB1, GCC2, NAA25, HPGDS, SLC30A6, ACAP2, WDR48, XIAP, PIK3IP1, TK1, ZNF106, CAND1, SSX2IP, FBXO38, GPN3, SRF, ARK2N, DUSP1, SPAST, VCF1, ADNP, HLA-DMB, DAAM2, TMEM185B, KIF5B, SMC1A, CDK6, DCLRE1B, AQP4, SLC36A4, SLC33A1, ZNF496, DUOX1, HNRNPD, MAP7, TMEM209, LRP11, STAU1, MFSD1, KPNA1, CAB39, RAB33B, CD1C, PRKAB2, TRIM59, PHTF2, LRP12, COLEC12, PHF2, CDKN2AIP, ERCC6L2, TBCK, HNRNPH3, SETDB1, FUBP3, ZNF557, CTNNA1, PPARD, PWP1, STK38, ZYG11B, ZNF175, LRRC40, TIMM23B, L2HGDH, AGFG1, FTSJ3, ADAMTSL2, REL, STX17, DTYMK, RRM1, DNAH14, MRPL42, RPF2, FLRT3, GOLGA3, ETS1, BUB3, SELENBP1, VTI1A, FAM169A, DNAJB4, TRAF6, KIF24, PRELP, ZSWIM6, ARCN1, CEP83, KATNA1, SLC9A9, NBEAL1, CDKAL1, MMADHC, THUMPD1, PYGL, PDRG1, PAFAH1B3, EIF4G3, EPC2, PIK3R4, CAPN8, TMEM106C, CHCHD2, ZKSCAN1, TMEM9B, PARP14, YES1, COG5, SNRPC, PROSER1, CCT4, TNFSF13, TPSAB1, PSRC1, CSGALNACT2, SLC26A9, RPF1, CPSF3, FNBP1, DDX39A, MGLL, WRAP53, WDR37, UAP1, POLR3B, EPM2AIP1, B3GALNT2, OTULIN, ZNF850, HLF, ZMYND11, MCM8, SLC25A10, NPEPPS, CDIN1, ZBTB43, NR1D2, DNAJC3, ZSCAN25, PDCD11, ATP6V1C1, SMG7, SNRPD2, DOCK11, MRPL19, NABP2, ATP10D, PTEN, UBE2J2, KLHL42, DCUN1D1, STRN3, ADNP2, METTL4, TOR1AIP1, JRK, KMT2E, DYNC1H1, SMC3, NUP54, MTM1, SS18L1, PIGO, ZFP90, CNOT6L, ZC3H8, HSD17B10, NOM1, GTPBP8, MTF2, WASF1, DGUOK, MSH3, CPSF6, ABCC1, EFTUD2, WDR1, BRIP1, ATP2A2, PLEKHA8, FAM24B, RRP1B, BRMS1L, AOC3, APOL6, GSPT1, SLC34A2, SMC2, MYOCD, PECAM1, ERMP1, ESF1, ACACA, HNRNPLL, PCF11, NIFK, IFI16, NCOA6, CPSF2, GSTCD, CLSTN1, ZNF385B, PPP1R12A, CACUL1, NEK1, WBP11, DNAJC2, TCF21, STK3, C1orf21, SCFD1, TLR5, TTL, GAPT, NUP107, GYS1, CDC27, PHB2, BRMS1, PREB, ATXN7, RPRD1B, TRIM25, SNX2, MRPS30, RTCA, TRMT61B, IRGQ, GNL2, NCKAP1, CRY1, MTCL2, VTA1, NOL6, HLA-DPB1, TTF2, HSP90AA1, EVA1C, MYH11, ADRB2, ZNF202, CPSF7, CCR7, METTL14, POLR2A, ZNF507, NUP160, SPTLC2, LSG1, MIEF1, CCDC167, IL13RA1, POM121, TRIP11, KLHL18, NLN, TDRD7, IMPA1, ATXN7L3B, NFATC3, RBM22, AFG2A, LRRC47, WDR3, IPO5, CRKL, TTLL5, LDLRAD3, TMEM256, GDF10, EPS15, CDCA3, PNN, NASP, CCSAP, PATL1, ZNF605, FAM76B, OGN, SETD5, MAN2A1, GPATCH4, CCNY, CYB5A, ZNF473, SCN4B, MTDH, FKBP5, RNF180, CHTOP, RPS6KB1, GK5, NFRKB, CCAR1, ADA, SYNJ1, RRP15, SRPK1, ADAM17, RBM15B, CALU, TTPAL, HSPA13, NUP35, CD300LF, ELF2, IPPK, NPM3, LYSMD3, ZNF665, PRPS1, ZFP2, PYCR1, PDIK1L, AP1S3, CEP78, TBC1D9B, ENTREP1, METTL6, LBR, TTI1, PSME3, SPAG9, CFI, TBX5, SLC35F2, CENPM, ACVR2B, C2CD3, C1orf116, VANGL1, CDK12, ARL6IP6, ZNF17, TIPARP, LARP4, NANP, AZIN1, HNRNPM, STK39, SNRNP27, RAD51D, UBR5, ZDHHC5, ORC2, P2RY14, PHF20L1, CCNT1, VIPR1, SBNO1, CD40LG, FAM114A2, PHACTR2, N4BP2, SPATA6L, BICD1, KIF3B, CYTH1, COPG2, TFAM, MRPS9, SACK1F, HUS1, ATP2B1, AFG3L2, HLA-DRA, CSNK2B, REV3L, LCLAT1, PKMYT1, FAM168B, B4GALT1, NRF1, GRPEL2, ARID4A, EIF3M, CSTF1, DDX50, DSG2, DHX36, PLK4, BZW1, PHLPP2, CCDC85C, TSC22D2, PPP2R5D, MACF1, ANKIB1, RHOBTB3, IGSF6, DDX52, HSPA4L, PEX26, RNF8, KIF13A, DHX35, SENP7, UBAP2L, THAP6, ANKRD50, SLC15A4, WRN, GPSM2, ALG6, RNASE6, BEND3, TBC1D4, HNRNPF, TMEM39A, LRIF1, CYFIP2, USP25, RBM15, POU2F1, KLHDC7A, MAPK10, DHX33, RMDN2, RAPGEF2, HSD17B6, TCHP, MEF2A, ZNF200, PODN, WDR7, MYO9A, PANK2, C6orf136, HNMT, FANCE, LARP1B, DNAJC11, MED27, IKBIP, CCNH, ABCB6, FMO2, INTS2, SRP72, TMPRSS2, ZNF786, BLTP2, TTC27, ATF6, P2RY12, BCORL1, FAM131C, SUDS3, S100B, TSPYL1, ANGEL2, ZBTB2, CBL, SERINC1, PHACTR1, SLU7, MTRF1L, ILF3, ZNF264, TIMM8B, ADAMTS8, ASAH1, MRPS12, ZNF670, NUS1, IWS1, CYP20A1, C11orf24, UBE2D3, EPB41L2, MEA1, TBL1XR1, POLR3A, DPF2, ZXDA, SCAPER, TFRC, RPP25, LTBR, BLTP3A, EIF2B2, GLMN, MRPS11, DYNLL1, FUCA1, CLSPN, MTX1, TRAF3IP3, MIMS1, GUF1, CAPN3, CEACAM8, ZNF623, BAZ2A, MRPS10, ZNF136, ATP11B, TNPO3, ANKFN1, HEATR1, HNRNPUL1, FANCD2, MTOR, SPG11, TBX4, CELF2, NR2C1, RIC8B, HNRNPC, CYSLTR1, FOXF2, TLE1, EIF4G1, PIGW, DNAJB6, UBR2, KRR1, BCL2L13, SYNCRIP, DPEP2, NAT10, AFF1, C11orf58, CEP97, NAF1, SNX18, HMGXB4, ZMYM6, ZNF687, DOT1L, FIRRM, LMBR1, HIPK3, ZC3H7A, FZD6, VRK2, UBE2V2, PLD1, BMP2K, CCDC174, KLHL7, HAPSTR1, TRPC4AP, TRIM22, PPP6C, NPC2, EXOSC9, MPHOSPH8, CHUK, SYNJ2, TFDP1, MLF2, FEM1C, PPP1R14B, PRKDC, RPL7L1, MARS2, KIF18A, C7, SLC4A1AP, TFCP2, POLR1E, CDC5L, SENP1, ZMAT2, RCAN2, LTV1, ZNF700, GTF2E1, RB1CC1, ZFX, LMTK2, FBXW4, NUP50, GATAD2A, NOP14, NT5C3B, CEBPZ, DBR1, ADAM9, NSUN2, RYK, TWF1, IFT56, TSLIG2, TCOF1, RSBN1L, NAA15, HSPD1, LARS2, ZNF92, SAC3D1, CPAP, CSNK2A1, MED17, AREL1, DNMT1, RNFT2, REXO4, FOXN3, MTIF2, MFN1, TAF4, ZC3H15, PCDHGB7, CBX5, CDK8, DDX60, GNPTAB, ALOX15B, CHTF18, TMEM245, BCL2L15, EIF2AK4, LPP, OGFRL1, SS18, LRRC8D, CBX1, TYW5, RIPK2, TSC1, TOP3A, COMMD2, UGGT1, WDFY3, SLC39A6, DRAM1, FASTKD2, BARD1, CD37, MTHFD1
Column: Table1.XLSX-S6-Table-S6_Gene_list_of_2071_m7G-related_phenotype-related_DEGs
Caption: Click here for additional data file

Genes (391): LMBR1, TSC22D3, KLHDC7A, GPSM2, SMC2, DSG2, GMFB, NRAS, PLK4, BRCA2, PAFAH1B2, CRY2, PARP15, DAAM2, CHML, ACTN4, NICN1, ASAP1, MIF, EIF4G1, NAA50, YWHAZ, ART4, RGS13, TFDP1, GOPC, DNTTIP2, ASAH1, SKA2, SPATA18, CX3CR1, FANCD2, MAPK6, GAPT, PXN, MFAP4, SLC20A1, CALU, TACO1, TWF1, B3GNT5, GART, PATL1, PIGR, HK2, CYB5A, LRIF1, KIF20B, STK38, KPNA4, ACOXL, FANCC, FMO2, CDC45, AP1S3, RMDN2, LMO3, PHACTR1, RBM28, ECT2, VDAC1, CISH, ADRB2, TLE1, P4HA1, MAN1C1, ANKLE2, CCT6A, SELENBP1, PSMD12, SMDT1, HNRNPAB, CBX5, RCAN2, VIPR1, AATF, LARP1, TMPO, DRAM1, ROBO2, R3HDM1, TCOF1, PANX1, PAICS, PPAT, MAOA, RANBP1, BCL2L13, SIAH2, GNG4, PTBP1, CDIN1, PSMD2, AVL9, PAFAH1B3, TMPRSS2, FBLN5, ENTPD3, SASS6, BANF1, TMEM243, YEATS2, SFXN1, HPGDS, ASPA, RND3, ZNF557, SET, CCT8, NDNF, GFRA1, RILPL2, CDC20, TLR10, ATIC, CIRBP, PAWR, WDR53, FYTTD1, UBE2C, SACK1B, LYAR, UMPS, LDLRAD3, NDC1, ID1, RAI2, SYNJ2, BARD1, IL16, SPDL1, CBX7, CENPW, UBE2D1, RTCA, NME1, ECE2, CAT, RPE, ZNF367, ZC3HAV1L, CAPN3, MASTL, GMPS, PCYT1A, ADH1B, ZDHHC5, CCR2, RRM1, PAK2, TESPA1, NAB1, CHRDL1, ARL6IP1, ADAMTS8, MAMDC2, FUCA1, MIMS1, ZNF540, TBX4, OSGIN2, RRP1B, ARHGAP44, BZW1, ERLIN1, KIF24, CLSPN, DIAPH3, TRERF1, CD1E, PGM2, MAOB, SEC23A, TMEM38B, ZC3H7A, SCN7A, MYBL2, GAS2L3, TDG, SCN4B, DENR, MGP, DYNLL1, WDR76, BUB3, MCM6, FIRRM, EIF5A, NCAPG2, CPA3, DNAJB4, ZWILCH, TPI1, ATAD2, RUVBL2, WDR1, SLC34A2, SMC4, TROAP, PRMT1, ABCA8, VANGL1, INMT, NMD3, RAB7A, FAM111B, PRDM2, NBN, ATP13A4, NCBP1, DNAJC9, ZMAT1, RCCD1, RAD18, CCNE2, VAV2, PARM1, CDCA3, B4GALT1, ITGB1, ARL6IP6, ZIC2, FBP1, BRIP1, WDHD1, HSPD1, MTHFD1, PPFIBP2, EGLN1, DCUN1D1, HNRNPF, HSD17B6, NFIX, AURKB, SLC25A40, TRAF3IP3, MAP4K4, RSRC1, ZC3H18, ELOVL6, FBXO45, SMNDC1, DCLRE1B, HLA-DQB2, ZNF146, ATP11B, CENPM, CD1C, NUDT1, MRPL30, FANCL, CD109, PPFIBP1, MRPL12, CEP78, BORA, XPNPEP1, ENTREP1, C1orf116, RBM15, CCR6, UBXN7, SLAMF1, PPARD, SMARCAL1, PCDH7, LMNB1, TK1, WASF1, DSC2, NPC2, UBE2M, GNAI3, GTPBP8, HNRNPR, MTMR2, MRPL3, IPMK, CLIC2, VRK2, FTSJ3, HSPBP1, TMEM41A, DAPK2, NEDD1, CCT4, LIN9, GNPTAB, HLA-DMA, HLF, HDAC2, MDFI, UBE3C, MRPL11, C1orf21, CYP4B1, CYP4X1, AGFG1, TNPO3, MOV10, TMEM130, CPQ, DIP2B, GRIA1, SHE, PHF11, PRELP, FARSB, DRAP1, GDF10, UBE2S, ABI3BP, TRIM59, GAR1, ST3GAL5, GPR160, RAB10, TSC22D2, NUP50, ZC3H15, NAPSA, ATAD5, ACOX2, ANP32B, KPNA1, AP2S1, ENTPD7, CD40LG, KCNK5, TGIF1, SUSD2, PTGES3, HMBS, PSRC1, ADA, YWHAG, SENP5, DONSON, ACSL5, WDR5, RPF2, MRPS22, PKMYT1, KIF18A, PRPF4, U2SURP, NCBP2, EFTUD2, TCF21, ATP1A2, STIL, JAM2, REXO4, FAM131C, CEP152, RIPK2, PYGL, KLRB1, ITGA8, MALL, LOX, PPP1R14B, TFRC, ABCA3, HILPDA, HOPX, FRZB, RPP25, POP7, LTBR, DHFR, BIRC5, DTYMK, MYL6B, FXR1, ALOX15B, RDX, NOLC1, CYFIP2, FCER1A, KHSRP, IPO8, PSME3, PDIK1L, NOL11, C1QTNF7, ZNF697, HLA-DPB1, RNF180, MR1, PRDM16
Column: Table1.XLSX-S8-Table-S8_401_prognosis_m7G-related_phenotype-related_DEGs_using_univariate_Cox_regression_model
Caption: Click here for additional data file

Paper: PMC9559715
